Paper: PMC9420996
Gene lists read by software from the paper's tables and supplementary files (Rummagene). Names were converted to human gene symbols, whatever the organism studied; row order is not kept.

Column: Table2.XLSX-FDR_LFC_10_of_25_tissues-AC018647_3
Caption: Click here for additional data file
Genes (94): ACE, ADORA3, AKR1B10, ALDH1L1, ALOX15B, AOX1, APLNR, ASPN, ATF3, C1QB, C1QC, C1QTNF2, C3AR1, CAPN6, CCL23, CCR1, CCR2, CD163, CDHR4, CEACAM4, CLEC4E, CLEC4F, CRABP2, CRIP1, CXCL11, CYP1A1, CYP4B1, DBP, ESM1, F13A1, FAM180B, FCER1A, FCGR3A, FCN3, FKBP5, FOXS1, FPR1, FPR2, GALNT15, GFRA3, GSTM5, H2BC18, HBA1, HBA2, HBB, HDC, HK3, HPR, IFI44L, IL1R2, LAMP5, LCN6, LILRA2, MAOA, MCEMP1, MRC1, MS4A4A, NRXN1, OGN, OLAH, PI16, PLA2G2A, PRR33, PTN, RGS16, RNASE2, RNASE6, RND1, RXRG, S100A9, SAA1, SAA2, SAMHD1, SCN4B, SEMA5B, SERPINA3, SERPINF2, SFRP2, SFRP4, SIGLEC10, SIGLEC14, SIGLEC9, SIRPB2, SLA, SLC11A1, SLC6A1, SULT1B1, TET1, TIMP4, TMEM236, TMIGD3, VSIG4, WNT10B, XKR4
